Paper: PMC7744327
Gene lists read by software from the paper's tables and supplementary files (Rummagene). Names were converted to human gene symbols, whatever the organism studied; row order is not kept.

Column: NIHMS1640258-supplement-1640258_Supp_Tab1-6.xlsx-Table3-gene_rank-Unnamed_1; NIHMS1640258-supplement-1640258_Supp_Tab1-6.xlsx-Table3-gene_rank-Unnamed_2
Caption: and adjacent lung, using RNASeq data from autochthonous models developed by Kwok-Kin Wong’s group1 (**Supplementary Table 1**)
Genes (85): ALDOA PFKFB2 ST6GALNAC1 GALNT17 GALK2 PFKFB1 PGM2 GFPT2 GALNT6 ALDOB NPL GMPPB CHIA GMDS ALDOC GPI UXS1 GNE MPI GALNT5 HK1 GALNTL6 GALE GCNT4 PFKFB4 GALNT9 GFUS GNPNAT1 ST3GAL1 GALNT7 GFPT1 PGM3 HEXB GALNT4 GCK GMPPA GCNT3 RENBP HK2 GNPDA2 PMM2 AMDHD2 GALNT2 FBP2 UGDH GALNT10 HK3 B3GNT6 GALNT12 KHK UGP2 CYB5R3 GALNT14 FBP1 NANP GALNTL5 UAP1 GALNT13 PFKL FPGT PFKM SORD PMM1 TPI1 GCNT1 B4GALT5 GALNT11 HEXA PFKP FCSK PGM1 GALK1 GALNT1 GNPDA1 NAGK CMAS PFKFB3 ST3GAL2 CYB5R1 AKR1B10 GALNT8 AKR1B1 CHIT1 NANS GALT
